Paper: PMC8400842
Source: Rummagene, which extracts columns of genes from supplementary tables. Genes are given as human symbols even where the study used another organism, and not in the table's order.

Column: 13071_2021_4933_MOESM4_ESM.txt--Gene_name_first_protein_ID
Caption: Data analysis was performed with Python custom scripts (version 3.6.**4**)  Additional file 4. List of the proteins that were solely attributed to the threespine stickleback host, and that were consequently discarded from analysis. All the protein IDs that were specific to the threespine stickleback Gasterosteus aculeatus are reported. For a proteome or a secretome sample, a value above 0 indicates protein detection. The Gene Ontology (GO) annotation (biological process, cellular component and molecular function) of each protein ID is reported
Genes (33): COX5A, PAK2, AK1, CKM, CTSZ, HSPA8, PPP3CA, C8A, RPSA, ATP6V1A, ACTB, SUSD2, FAHD2A, MTAP, RPS20, CKB, EFEMP1, YWHAB, ALYREF, CLTC, COL6A2, MYH9, DBI, ARHGDIA, HDGF, TUBB4B, NFKBID, YWHAE, CHIA, INHBC, WDR1, HBE1, TUBA4A
